Paper: PMC12615869
Source: Rummagene, which extracts columns of genes from supplementary tables. Genes are given as human symbols even where the study used another organism, and not in the table's order.

Column: 44154_2025_Article_264.nxml-Table_1-Gene_name
Genes (26): ATP6V1G2, BGLAP, CCDC102B, CFAP52, CIITA, DNAAF1, FAM216B, GDF10, HEMGN, KCND2, KCNJ16, KCNT1, KIF26B, LCTL, MEIOC, NKX2-2, NTRK1, PLIN4, PPDPFL, RANBP3L, RBM20, SCN2A, SLC18A1, TMEM196, VAT1L, VMO1

Column: 44154_2025_Article_264.nxml-Table_3-Gene_name
Genes (9): ABCD1, CREBRF, FGF23, GDF10, GNMT, HSD17B8, IGFBP1, PIWIL2, TGFB3

Column: 44154_2025_264_MOESM1_ESM.docx-0-Target_gene
Genes (9): ABCB11, CYP27A1, CYP7A1, FAS, GNMT, HMGCR, MTTP, SCARB1, SLC10A1
